Paper: PMC2629771
Source: Rummagene, which extracts columns of genes from supplementary tables. Genes are given as human symbols even where the study used another organism, and not in the table's order.

Column: 1755-8794-1-56-S2.xls-Suppl_Table_6-Unnamed_8
Caption: found in the metastatic larynx carcinoma library, 17,588 only in the non-metastatic carcinoma library, 15,10**2**  Additional file 2Supplementary Table 6. Sixty top-up regulated tags in aggressive versus non-aggressive larynx library. Supplementary Table 7. Sixty top-down regulated tags in aggressive versus non-aggressive larynx library. Supplementary Table 8. Sixty top-up regulated tags in aggressive versus normal larynx library. Supplementary Table 9. Sixty top-down regulated tags in aggressive versus normal larynx library. Supplementary Table 10. Sixty top-up regulated tags in non-aggressive versus normal larynx library. Supplementary Table 11. Sixty top-down regulated tags in non-aggressive versus normal larynx library  Click here for file
Genes (44): NCAN SERPINA3 KHDC1 MFAP2 ANXA7 DAZAP1 CXCL14 SUMO1 FTH1 TNFRSF18 TMEM109 UBE2C NBPF10 PSAP RPL21 RBM17 BRD9 KRT19 PPIA MSLN HBB RPL10A FHAD1 SULF2 RPL41 TNFSF10 CMIP NADK TOLLIP PCBP2 RPL36 SNRK SUMO2 DCXR CSNK2A3 GPX2 PAMR1 PRKCZ SNCG ZFP36L2 USP9X CCND1 EMP3 USP14

Column: 1755-8794-1-56-S2.xls-Suppl_Table_6-Unnamed_11
Genes (36): TOLLIP SNCG MSLN KHDC1 TMEM109 EMP3 TNFRSF18 BRD9 SULF2 INKA1 CMIP PAMR1 RRP15 SUMO1 ANXA7 ZC3H7B MFAP2 KRT19 POMT2 RPS6KA1 UBE2C USP14 PRKCZ OR4S2 SERPINA3 HBB TNFSF10 USP9X CXCL14 CCND1 NADK RBM17 NRG1 DCXR GPX2 PCBP2

Column: 1755-8794-1-56-S2.xls-Suppl_Table_7-Unnamed_8
Genes (49): SPON2 KRT6A AIF1L HSPE1 TAPBP SAA1 CAPNS2 ANGPTL4 HBA1 NIBAN2 FGFBP1 SPRR2E ALDH3A1 PSME2 XAF1 PGD IGFBP3 HAUS7 SFTPA2 DDC SPRR2F CCT3 SPINK5 KLK10 HILPDA LYPD2 S100A9 KLK8 TJP2 SEL1L GPR15LG AKR1A1 HLA-A ALDH18A1 IGL DNAJA1 C6orf89 PI3 MUC1 SPRR3 CSTA KRT17 S100A8 FKBP9 TPT1 LMNA NOL6 NCF1 TPI1

Column: 1755-8794-1-56-S2.xls-Suppl_Table_7-Unnamed_11
Genes (38): ALDH3A1 CCT3 HILPDA HBA2 PLA2G4E MUC1 IGFBP3 SLFN13 LYPD2 PI3 SPRR3 KLK8 GPRASP2 FGFBP1 TJP2 NIBAN2 S100A9 PGD NCF1 SPRR2E XAF1 KLK10 SPRR2F SAA1 SPON2 TAPBP TPI1 AIF1L PSME2 CAPNS2 HSPE1 ANGPTL4 S100A8 NOL6 HLA-A LMNA GPR15LG KRT6C

Column: 1755-8794-1-56-S2.xls-Suppl_Table_8-Unnamed_8
Genes (48): NBPF10 SEMA3C GPATCH4 APOC1 TGIF1 TOR3A SH3BGRL PLEK2 IFI27 FHAD1 RPLP2 SNRK BST2 SGK1 TMEM106B LSM4 LUM BID CMIP SPARC MSLN IFI6 VPS13A NADK H3-3B FGFBP2 SELENOT LAMC2 SERPINA3 MFAP2 RPL41 DTL PRSS21 CXCL14 F8A1 CLDN2 PLK1 MSMB GOSR1 COL1A1 RPL21 P3H2 RBP1 RPS8 OLFML2A SNCG BOLA2 CEL

Column: 1755-8794-1-56-S2.xls-Suppl_Table_8-Unnamed_11
Genes (43): PRSS21 BOLA2 RBP1 APOC1 CEL NRG1 TOR3A PSMC1 SGK1 IFI27 NADK OLFML2A CCNYL1 LUM LSM4 BID P3H2 SPARC CMIP GRAMD1B MFAP2 PLK1 SNRPD3 ARHGAP29 SH3BGRL SERPINA3 BST2 PLEK2 H3-3B CXCL14 SELENOT FGFBP2 F8A1 SNCG INKA1 LAMC2 SEMA3C DTL AJAP1 MSLN COL1A1 IFI6 MSMB

Column: 1755-8794-1-56-S2.xls-Suppl_Table_9-Unnamed_8
Genes (44): SPINK5 CSTB ALDH3A1 PRR4 S100A9 CLU APOD HAUS7 CAPNS2 SLC47A1 SFTPA2 LYPD2 AKR1A1 CNFN MUC1 AQP5 ECM1 TYRO3 TPI1 IER2 NCF1 EHF KIF1C PGD ANXA1 CRABP2 AIF1L ADGRG6 IL1RN SPRR3 ZFAND1 KRT13 MLC1 PPL AKR1C2 PLLP A2ML1 NIBAN2 DBNL S100A8 EMP1 CSTA RANBP9 CAVIN1

Column: 1755-8794-1-56-S2.xls-Suppl_Table_9-Unnamed_11
Genes (39): CNFN IL1RN CRABP2 NIBAN2 SPRR3 KRT13 CAVIN1 RANBP9 A2ML1 GPRASP2 CLU ALDH3A1 AQP5 KIF1C S100A8 CAPNS2 AKR1C2 PDE6B APOD ANXA1 AIF1L ADGRG6 CSTB CR1 PLLP PPL NCF1 PRH1 DBNL LYPD2 EHF PGD MUC1 ECM1 IER2 TYRO3 S100A9 TPI1 ZFAND1

Column: 1755-8794-1-56-S2.xls-Suppl_Table_10-Unnamed_8
Genes (52): CXorf38 MYH9 RPS15 LAMC2 APOL1 IFI27 JTB S100A7 SPRR1A DDC LY6D PTGS1 GNAI2 CCL2 FKBP9 ISG15 NANS PLEK2 KRT14 SELENOT BASP1 TOPBP1 HBA1 IFI6 BST2 COL7A1 TOR3A HSPE1 SLC15A3 PSMB4 SLC6A8 ANGPTL4 KRT17 FAM234B IFITM2 FXYD3 SPRR2F COXFA4 LY6E IL36RN XAF1 MEPE NOL6 APOC1 VPS13A SAA1 FLNB NEFL RPS23 KRTDAP ERH LSM4

Column: 1755-8794-1-56-S2.xls-Suppl_Table_10-Unnamed_11
Genes (46): TOPBP1 BASP1 XAF1 LY6E HSPE1 NANS IFITM2 RPS15 SLC6A8 SCAND3 LAMC2 GNAI2 ISG15 NOL6 FLNB SLC15A3 JTB PLEK2 PTGS1 MZF1 IL36RN KRT14 MEPE S100A7 ERH IFI27 BST2 MYH9 APOC1 FAM234B SAA1 KRTDAP LSM4 COL7A1 APOL1 NEFL ANGPTL4 PLA2G4E AJAP1 NADK CCL2 RPS23 SPRR2F SELENOT TOR3A IFI6

Column: 1755-8794-1-56-S2.xls-Suppl_Table_11-Unnamed_8
Genes (52): PACS1 ECM1 ARHGAP27 LYPD3 GBP6 TSPAN6 NUCKS1 TNFSF10 ANXA1 MYO1C SLC61A1 UBR4 KRT4 HDAC5 MLC1 CD24 SPINK5 SPRR3 MUC21 PPDPF KRT78 MAL AQP5 TMED4 RHCG ZNF510 RPS6KA3 LYZ MGLL TGM3 ZFP36L2 PRSS3 RPL10A SPNS2 TPPP3 ECHDC3 PIGF IL1RN KRT13 CLDN4 IL6R FABP5 CRCT1 JCHAIN USP10 KRT19 DBNL TMPRSS11E PTGR1 TMEM59 PGD HPCAL1

Column: 1755-8794-1-56-S2.xls-Suppl_Table_11-Unnamed_11
Genes (42): TSPAN31 TGM3 AQP5 LYPD3 TMPRSS11E CAT MGLL ECM1 SLC61A1 TSPAN6 UBR4 HPCAL1 RHCG PPDPF DIS3L2 ECHDC3 DBNL PRSS3 KRT13 KRT78 PIGF TPPP3 IL1RN LYZ NUCKS1 IL6R CLDN4 MUC21 CD24 KRT4 KRT19 SPRR3 MAL GBP6 SERPINB2 PTGR1 USP10 TNFSF10 SPNS2 CRCT1 TMEM59 ARHGAP27

Column: 1755-8794-1-56-S1.xls-Suppl_Table_1-Unnamed_40
Caption: remaining tags, after this exclusion procedure, are the object of our study (Additional file **1**)  Additional file 1Supplementary Table 1. Tags with different frequencies between larynx SAGE libraries according to the criteria described in the Materials and Methods section. Supplementary Table 2. A total of 8,979 tags expressed in the N+ tumor SAGE library. Supplementary Table 3. A total of 17,588 tags expressed in the N0 tumor SAGE library. Supplementary Table 4. A total of 15,102 tags expressed in the control SAGE library. Supplementary Table 5. A total of 12,229 tags expressed in at least two SAGE libraries  Click here for file
Genes (993): HS3ST6 DDC NDUFB9 POU2AF1 TOR3A PLSCR3 AP1G1 ABCB8 NCAN FXYD3 UNC119 MMP12 ACO2 PSMB7 NME1 POLR2H BASP1 ALDH18A1 DAZAP1 MSH2 NUDT8 ARL6IP5 BID RANBP9 TCF4 NCKAP1 SPINK5 GGH STXBP6 PLAAT5 KANK3 H3-3B TTC33 ATAD3A PRSS21 LSM5 BOLA2 CACNB3 PSMD6 SPARCL1 S100A6 IGFBP6 GSTM3 RPS15 RASGRP1 TXN UBE2C MRPL11 MANSC1 PAK2 RPLP0 RPSA SPG11 SLC38A2 HAX1 COL1A1 MAB21L4 LSM4 DNM1 RPL17 PDE4C RPS27 NBPF11 KRT78 BIRC3 TM9SF2 PSME3 RHOF LGALS1 SCGB3A1 CEP63 TMEM86B GOSR1 EPM2AIP1 GPNMB COXFA4 PPDPF FDPS COA3 GAS6 PI3 ADM GSTA1 AQP3 ERAP1 MED19 KRT14 MMP28 TMEM59 HBA1 IFT57 SPARC E2F2 POLR3B KLHDC2 SULF2 SLC16A3 DCTN1 ACTR2 SELENOT RPL37 ABLIM1 CBX5 SPATS2 TNKS2 PRND ACSL5 SPRR2E SH3BP1 F8A1 GPATCH4 PGAP1 IFIT1 SPSB1 NEFL PTGDS ST14 ID3 ANKRD17 EEA1 PPL DENND10 PAN2 TTYH2 LSAMP TPPP3 EPHA1 UGT1A6 SF3A3 NARS1 FANCF IL32 SH3BGRL2 AIFM2 RAP1GAP2 LMO4 SLC15A3 HNRNPA2B1 RHOC GABRP FCGR3A MGST1 LY6E COMMD9 EMP3 AGA HLA-DRB5 DDX19A RPIA HERPUD1 SLC39A8 IFIT3 SPSB3 RPL24 PES1 RAMP2 PSCA TIMP2 TNFAIP6 PSME2 MX2 SUCLA2 IFITM2 JOSD2 PAPOLA APP LYPD3 SLC6A8 HLA-C RPS12 ZBTB33 RPS13 BLCAP ESPL1 S100P SMTN CAV1 FAM234B TAF1D GSTT1 SRSF5 MFAP4 ADGRF4 VKORC1 KRT8 RPS18 TSPO S100A8 TRIM60 HEY2 ANO2 ZNF45 UBR4 SPINK7 HNRNPDL GOLGA2 PRNP LYPD2 HSPB8 EXOC5 GPBP1 RPL12 TNIP2 SNRPN TFF3 EIPR1 DIPK2B DAD1 CCL2 KLK8 RRAGC TUBA4A ERP29 TXNRD1 HACD2 GRB2 ZFP36L2 RBM3 RBP1 MX1 DDIT4 TPI1 SYNE1 ITPR3 FEZ1 FIS1 PLLP INPP1 TGM3 C2 MMP19 GOPC PCSK9 MED18 SPRR2F DBI COX6C USP10 ETNK2 SAA1 IL36RN RNASE1 ECHDC3 RPS27A MOCS2 CEL COXFA4L3 ERH RPL36A MTX2 IGFBP2 KRT31 CTSB POR ATP5MG POP4 PNPLA5 PSEN2 RPS19 NT5C BCAS2 MRPL20 CCDC80 NOD2 COX6B1 AMACR MARK4 MAGOH IGFBP3 ECPAS SEL1L PABPC1 LCN2 PSMB9 RGS12 C6orf89 VAV2 RPL3 TMSB4X CTDNEP1 GABARAP GLTP NUBP2 PPP1R12B H2AJ FOXD4 RPL29 RPS3 ATP5F1C S100A16 POSTN NOSIP RDH13 CKB CHST2 CDK13 RPL19 S100A14 CENPT PACS1 PKP1 GPR15LG EGR1 CSH2 MGAT1 SERPINA3 SART1 CD177 DEGS2 TMEM186 ZNF574 NADK CHPF GDPD3 LRP10 HDAC5 DNAJA1 CXXC5 ISG15 CES1 MUC20 CLU RPL13 DCXR RPL36 WDR33 SULT1A1 UBQLN2 SEMA3C PMM1 OLFML2A PAK6 CNR2 PPP6R1 VWC2 BANF1 MTPN YWHAZ MLC1 COL1A2 NSA2 GPX3 PCBD1 MRPS34 GPX2 PRR4 FKBP8 HSPE1 EPS8L2 CKMT2 S100A10 MAL MUC5B FOXO3 ABI1 HSP90AA1 PLEKHN1 PLAAT4 PNRC2 FLNB RPLP1 CIAO1 GINS2 KRT7 SLC35A4 MCUR1 PRR5 FOS FGFBP2 FOXP1 CNOT2 DHRS9 MYL2 CRISP3 FNDC3B AKIP1 MALL PRAF2 TTL EIF5 RPL27A ACOT7 IL6R KLK10 S100A7 RECQL5 FASTKD3 SFTPA2 EARS2 IGFBP5 CD9 ATRN CLCA4 SNAPC2 MARCHF2 DBNL HBB ENO1 LRRC8A CYC1 MAVS LDHA TAGLN2 TMEM222 CARS1 EIF3D ENAH MYH9 FTH1 HPCAL1 HTRA3 MRPL41 RHCG NDN LY6D USP47 PGLS SIGLEC6 ELOB PRSS27 OAZ1 MRPS17 CNTN4 EHF FAABTP WASF2 NIBAN2 RPS15A NAMPT SBDS KLK5 PCBP2 TECR PRDX5 GET3 ITGAE TMSB10 BCL11A NUTF2 RPL4 KRT15 EML1 PPP1R16A ARF6 CLDN10 SAC3D1 PLEK2 RALGDS DSP ERLIN1 NANS MNT RPLP2 GRK1 SNX27 CALML3 RPL34 PADI4 HBE1 CFD TMEM184B APOD RPS4X RIN2 RALGAPB RPL37A TNFRSF18 UBE3A DES NUCKS1 KIF1C PIGC SLC6A1 TUBA1C RPS23 KLK12 ZFAND5 COL3A1 ZDHHC9 RPL10A ITGA3 PPM1A LYZ ZDHHC3 MOXD1 SH3BGRL H2AC18 ANKRD11 FBXO32 CIMAP2 COX17 CCDC110 COL7A1 RPL10 CMIP SIPA1L1 CAPNS2 HADHA OCRL SOX2 PWP1 HNRNPA3 HSBP1 MPST ANKHD1 CD109 CSTB LAMC2 MUC1 NUCB2 AK1 MUC21 FGFBP1 CRNN DFFA EEF1A1 BLOC1S1 IGL LGALS7 MYO1C RNPS1 UBAP2 LMNA HLA-DRB4 ANGPTL4 SLC27A3 CD300LG S100A11 MSMB CTNND1 TRA2B SORD ITM2B IL1RN PATZ1 IGFBP7 PRKCZ LSM8 AKR1C3 RPL23 RPS28 GRINA PPP2R2B RRAD SUGCT PGK1 AKR1A1 PERP RPS16 TNFSF10 KRT24 PTPN9 B2M AKR1B1 NDUFB1 CYP4F22 JTB ENSA CSTA RPUSD1 EGLN2 NOP10 ATP2B4 DSTN SVIL CCND1 UPK3B PAMR1 STAT6 PTMA S100A2 FASN ZMAT2 RPS6KA3 HLA-B ST3GAL4 GSTP1 SPTAN1 ALDH3A1 C17orf75 CAPN14 ZNF488 CNDP2 BPIFB1 SDHC ING2 P3H2 POLE3 MFN2 ATP5PF TRAPPC2L FXR1 PALLD TMEM106B SMG7 RAD23B KRT19 DTL ALG12 TTC1 TXNDC17 TMBIM6 GAL3ST4 SERPINB2 SLC29A3 APOL1 USF1 ADGRG6 MAP2K1 STN1 NEK4 SNCG PSMD5 PHF23 HSPB1 CLEC2B ITGB6 MAP3K5 JUP IFI30 PTGS1 RPL13A CTSH LLGL2 ANO1 RPS4Y1 HEBP2 USP9X PRB3 LRPPRC NFKB2 COX14 KRTDAP KREMEN2 TGIF1 FCER1G PRH2 ACTN4 SUCLG1 TMPRSS11E ZSCAN18 MATR3 TYRO3 SMYD3 PRICKLE4 BKGD HLA-A RBM17 CXorf38 LY6K RPS6 NBPF10 PLPP3 TAF8 UBE2L6 MEGF9 ATP6V0D1 SET MGLL TOPBP1 NACAD ANKFY1 RNF4 VPS33B RAD1 DHRS7 IER2 EIF4A3 GJB2 SUV39H1 FKBP9 BTG1 ETS2 ATP5MK CSDE1 LYNX1 GNG4 SNRPB EIF4B BEST1 MFAP2 ZNF185 MTG2 TP53I3 GJC1 SLC2A1 NR1D2 PGD MARCKS PPP5C RPL32 GPX4 XAF1 SNRK EIF4A1 SLC61A1 CENPL CLNS1A MFHAS1 UBE2D3 ZNF510 ZNF446 CYBRD1 BST2 SERPINB1 NDUFA8 CLDN1 SLC47A1 IFITM3 ATP2C1 TMEM109 CHCHD6 RBSN GZF1 ARL8A RPS3A RPS8 MAD1L1 SACK1A SPRR3 VARS1 EVPL DERL3 GNAL C11orf21 SGK1 RPS29 RTN2 HMGN2 LRPAP1 ECM1 BRD9 MSRB1 MLST8 EIF1AX NR1I3 BAG5 ATP5MF CDH3 SUMO3 RPL27 DESI1 COP1 GNPAT NHERF2 EPS8L1 CCDC3 TAPBP KRT13 JUN CFL1 CCT3 HSP90AB1 EGLN3 SPRR1A NRCAM CLEC7A PDCD4 SYCE1 ZFP91 IL27RA IFI6 STARD5 ZNF750 FADS2 GAPDH RETSAT RC3H2 TSPAN6 GJA1 MYG1 SYNE2 CNFN TIMM21 A2ML1 JCHAIN ADIPOR1 KCNS3 PPIA HLA-F SLC33A2 CXCR2 MMP1 S100A9 DNAJB1 MAD2L2 UBE2A GALNT18 ADH5 KHDC1 SPNS2 ACSM3 CNPY2 DEFB103B HERC5 RPL30 PPM1F PLCD1 FBLN1 CCNC KRT17 PITX1 CHST11 CD24 LUM NDUFA5 PSMA6 GBP6 MYH14 KIF5B CPEB2 SPRR2G CLIC3 SETDB1 TRPM2 ANXA7 RPL18A PRDX1 PTPRF PPP2R1B TMBIM1 ZXDB CDC25B CRABP2 NOL8 TMED3 RHOBTB3 CAVIN1 NFKBIB AHR FGD1 ACTG1 MAP4K3 RPS17 NCF1 BBLN STX4 CCM2 ARHGAP27 PTPN18 PSD4 PLXNB2 TMPRSS11B TJP2 USP21 ERF KIFC2 CAPS KNTC1 CLPTM1L MYL6 VSIR HERC6 EEF1B2 KRT16 RPS20 MAPK8IP1 UBC SPRR1B CAPZA1 TPT1 USP14 ANXA9 RPL15 DDX59 TALDO1 YWHAB HILPDA CXCL14 MEPE SPON2 EPHA2 KRT4 DHCR24 HPS1 ZFAND1 CLDN4 ANXA1 FSCN1 CCNI ITGB4 APOC2 RPL28 CFAP251 RAB34 APOC1 SP3 ALDH3B2 OSTF1 TGFBI RPL21 TMED4 CNN2 RIGI HBP1 RPL35 EMP1 MZT2B ITGA6 ATP5F1B ARPC3 PLK1 CRTAP GSN SFN POLR2J MSLN EEF1G BOD1L1 TACSTD2 KRT6A PIGF DYNC2I2 RPL41 AMD1 PLD1 USP13 MTO1 GNAI2 TPSAB1 KLK6 ARPC5L CCNB1IP1 VWF CD59 ITPKC NCK1 FHL1 PTPRZ1 PTGR1 NOL6 CLMB LPGAT1 MTCL2 DEFB4B CALM1 CRIP2 CLDN2 AOPEP FHAD1 SUMO1 CSK MCAM PUM1 TMEM167B VTI1B PRSS3 OTULIN NPTN AQP5 AIF1L RPS2 SUMO2 VCP SERPINB6 CST2 DMTN MAPK3 AKR1C2 CAPG SYT8 STATH MIF TOLLIP CSNK2A3 KIF4A ALKBH5 CES2 MSRA PSAP TTC39C PRDX2 HMOX1 FABP5 NHERF1 UBR1 CALM2 PSMB4 CD151 RAB31 YWHAG HAUS7 SCD DDR2 NUDCD2 NTS IFI27 VPS13A CALML5 SNRPE CXCL12 CRCT1 RPS26

Column: 1755-8794-1-56.nxml--Genes
Caption: the top up- and down-regulated genes identified by the statistical approach (Tables 2 and **3**)  Information on biological processes based on Gene ontologyCXCL14, OR4S2, RPS6KA1, TNFRSF18, TNFSF10TOLLIPNRG1, SUMO1INCATNFSF10PRKCZ, TNFRSF18MSLNCCND1, UBE2CEMP3KRT19SERPINA3GPX2CXCL14, OR4S2HBBNADKDKFZP586H2123, INCA, NRG1, SULF2, UBE2C, USP9XCCND1, POMT2, PRKCZ, SUMO1, USP14DCXRPCBP2RBM17SUMO1ANXA7, BRD9, C6orf148, CMIP, FLJ23577, LOC283516, LOC283731, LOC388796, MFAP2, RRP15, SNCG, TMEM109, ZC3H7BDown-regulated genesKLK8IGFBP3ANGPTL4SAA1KLK10FGFBP1IGFBP3, KLK8, SPON2SPRR2E, SPRR2F, SPRR3SPRR2E, SPRR2FKRT6ANCF1PI3, S100A8, S100A9,DEFB4, HLA-A, PI3, TAPBPHIG2, KLK8KLK8, SAA1ALDH3A1, HBA2, PGDALDH3A1, TPI1TAPBPCCT3, FKBP9L, HSPE1, IGFBP3PLA2G4E, TPI1PGD, TPI1C10orf99, C9orf58, CAPNS2, FAM129B, GPRASP2, IGHA1, LMNA, LOC645960, LYPD2, MUC1, NOL6, PSME2, SLFN13, SNHG8, TJP2, TncRNA
Genes (7): GNA15 BST2 GAPDH KRT31 ACTB TUBA1C MFAP2

Column: 1755-8794-1-56.nxml--Up-regulated_genes
Genes (23): ANGPTL4 SUMO1 KLK8 DCXR KLK10 GPX2 TAPBP IGFBP3 KRT6A FGFBP1 MSLN INKA1 NADK TOLLIP PCBP2 SAA1 EMP3 HBB TNFSF10 KRT19 NCF1 RBM17 SERPINA3

Column: 1755-8794-1-56-S3.xls-Sheet1-Unnamed_13
Caption: Using a proposed tag-customized critical level for both tests, we found **3**  Additional file 3Supplementary Table 12. Discrepancies between Kemp and chi-square analysis of SAGE data set  Click here for file
Genes (199): FTH1 CTSB CALM1 COL16A1 PDIA4 ARMC10 DUT ANXA5 NUP62 UBE2G1 WEE1 RPL18A PIGQ EFNB1 CLPP ATP6V1G1 LCLAT1 NEDD8 PRB3 EEF2 JUN IGFBP4 NEDD1 ANKRD36 GOPC DNASE1L2 SF3B2 FAAP20 DIS3L2 POLR2H MAPK3 PLAU WNK1 PES1 NIBAN2 PLCD3 RAMP2 RPS15A SLFN5 FOXA1 ANXA2 UBE2S EXT1 PDXK RPL41 TFF3 CSTB QPRT ABI1 SET B2M SKAP1 HNRNPA1 FBXO32 ABLIM1 TAF8 STK38 RBIS VWF OCRL PLSCR3 DENND10 GALNT18 UBQLN2 TMSB4X PPP2R2B MORN4 MPHOSPH6 UBE3A UBE2Z RAB37 MCUR1 RPL7L1 LAMB3 PTPA HSP90B1 MSANTD3 VARS1 CEMP1 CCND2 MBOAT2 HSPD1 SUGCT HSBP1 USP9X GRB2 MAPK1 RPL8 LTAP1 BST2 URB2 IL27 ZNF169 NUDC NSA2 EIF3L GTF3C2 GSTM3 LLGL2 RPL17 GNAL DDX54 MUC20 TXLNB KSR1 ATP5F1B TTYH2 CYP2S1 RPLP1 MYO1C ALKBH2 CXXC5 CES2 TRIM4 SDC3 AKR1C2 TP53I3 KLC2 BABAM1 CIMAP2 ZC3H7B CARHSP1 S100A8 COMMD5 BCL9L AIP ZC3H12D CLEC7A SYVN1 MARF1 SATB1 MRPS11 EPB41L5 XPR1 VOPP1 SMG1 C2CD5 USP13 TTC1 MYO18B KLK6 LAMC2 BCL11A GNAS ADRM1 RHCG INTS9 TRABD MINDY1 BCR RHOF CDK9 POMP H1-8 HIBCH SRCAP GABRP GJB1 SLC12A8 TUBB4B CCDC97 JAK1 FAM13B PCGF5 SNRPE EEF1G RPL27A CXCR2 SARS2 GAPDH MTM1 GRIPAP1 SFXN5 PGM2 ANKRD12 IGFBP3 RASSF8 TXN RPL26 AKR1C3 ARL8A SURF1 CAPN12 KCNAB2 SLC1A1 ACAD9 TMEM186 SLITRK6 AHR CCNI NCKAP1 SLC8B1 TRAPPC2L DSTN TAGLN2 MDK FSCN3 UBB HLA-DQA1
